Paper: PMC13716287
Source: Rummagene, which extracts columns of genes from supplementary tables. Genes are given as human symbols even where the study used another organism, and not in the table's order.

Column: v1.xml-Table_A1-Marker
Genes (9): CD14 CD19 CD4 CD40LG CD69 CXCR5 FCGR3B TNFRSF4 TNFRSF9
